Source: Rummagene, which extracts columns of genes from supplementary tables. Genes are given as human symbols even where the study used another organism, and not in the table's order.

Genes (14): CSF1, CXCL3, CXCL5, EREG, FASLG, FN1, ICAM1, ICAM3, IGFL2, IL15, ITPKA, MMP13, MMP14, TIMP1
Column: cancers-13-04414.nxml--Symbol
Caption: above findings by identifying several genes associated with cell senescence (Table 1) and SASP (**Table 2**)  List of genes associated with SASP and significantly modulated (change ratio of >2; p < 0.05) in both Caco-2/15 and HT-29 cells depleted for NCOR1 expressionCSF1CXCL1 (GRO-a)CXCL2 (GRO-b)CXCL3CXCL5EREGFASLGFN1ICAM1ICAM3IGFL2IL15ITPKAMMP13MMP14TIMP1

Paper: PMC8430780
